Paper: PMC9461661
Gene lists read by software from the paper's tables and supplementary files (Rummagene). Names were converted to human gene symbols, whatever the organism studied; row order is not kept.

Column: ijbsv18p5475.nxml--E3_ubiquitin_ligase
Caption: Figure 4; Table **2**  Ferroptosis-related proteins regulated by deubiquitinating enzymesUSP7USP11USP14USP22USP35OTUB1OTUD1A20BAP1
Genes (18): NEDD4L, RNF217, MIB1, TRIM26, MIB2, RNF139, IL17RB, TRIM21, HERC2, PRC1, KITLG, FBXO10, FBXW7, SIAH2, NEDD4, HUWE1, TRIM46, MARCHF5

Column: ijbsv18p5475.nxml--Deubiquitinating_enzyme
Caption: Figure 4; Table **2**  Ferroptosis-related proteins regulated by deubiquitinating enzymesUSP7USP11USP14USP22USP35OTUB1OTUD1A20BAP1
Genes (9): USP22, USP35, USP14, TNFAIP3, OTUB1, OTUD1, BAP1, USP7, USP11
